Gene lists read by software from the paper's tables and supplementary files (Rummagene). Names were converted to human gene symbols, whatever the organism studied; row order is not kept.

Genes (9): SP5, SP9, SP2, SP6, SP7, SP4, SP8, SP3, SP1
Column: ao4c02453.nxml-Table_1-hydrogel_code

Paper: PMC11292657
